Paper: PMC13739832
Gene lists read by software from the paper's tables and supplementary files (Rummagene). Names were converted to human gene symbols, whatever the organism studied; row order is not kept.

Column: v1.xml-Table_2-Gene
Genes (12): AAAS, CYP11A1, CYP17A1, HSD3B2, MC2R, MCM4, MRAP, NNT, NR0B1, NR5A1, STAR, TXNRD2
